Paper: PMC10810643
Source: Rummagene, which extracts columns of genes from supplementary tables. Genes are given as human symbols even where the study used another organism, and not in the table's order.

Column: IANN_55_2305308.nxml-Table_1-Gene
Genes (11): SLC25A22 DARS1 RPS3A ADD1 SPTBN1 ACSL3 RPS19 COL6A3 SLC3A2 HMOX1 RPA1
